Paper: PMC3117883
Gene lists read by software from the paper's tables and supplementary files (Rummagene). Names were converted to human gene symbols, whatever the organism studied; row order is not kept.

Column: pone.0021242.s007.xls-GSEA_Dataset_G3_vs_G1-Human_Symbol
Caption: genes over expressed by JAM-A−/− mice tumors are over expressed in human G1 tumors (**Table S2**)  “GSEA Dataset G3 vs G1” sheet: Genes of the overlap between MMTV-PyVmT JAM-A-signature and enriched genes in G3 versus G1 tumors of Ivshina data set. For each entry, the following information is reported (from left to right): (1) Mouse Gene Symbol from MMTV-PyVmT JAM-A- signature, (2) GenBank accession number of the corresponding gene, (3) Ratio in the JamA-/JamA+, (4) FC (fold-change) in the JamA−/JamA+ comparison, (5) P-value of FC in the JamA−/JamA+ (6) Human Symbol (Ivshina data set corresponding to the detecting probeset on Affymetrix GENE 1.0 ST Mouse GeneChips) (7) U133 Probe Set (of Ivshina affimetrix HG-U133 Human GeneChips), (8) GSEA ENRICHMENT, genes with a “Yes HIGH in G1” gene in high expression in G1 breast tumor or a “Yes HIGH in G3” gene in high expression in G3 breast tumor. “GSEA Dataset G3 vs G1 overlap” sheet: Selected from overlap genes between MMTV-PyVmT JAM-A- signature and G3 or G1 upregulated genes from sheet “GSEA Dataset G3 vs G1”.(XLS)  Click here for additional data file
Genes (289): ABCC9 ABI3BP ACAD11 ACAT2 ACE2 ACOX2 ACTA2 ACY3 ADAMTSL2 ADGRF1 ALDOC ALMS1 ANKH ANO5 AQP5 ARFGAP3 ARHGAP10 ARHGAP24 ARHGAP28 ARSA ASCC3 ATP12A AVPR1A B4GALNT4 BANF1 BCKDHA BDH1 BHMT BTC C12orf57 C19orf12 C1orf35 CACNB3 CALML4 CAMKK1 CCNL1 CD2AP CD38 CD46 CD72 CDK13 CDK6 CDKN1C CDS1 CEACAM1 CEP162 CETN3 CHRDL2 CKB CKLF CLDN10 CLIP4 CLK1 COX20 CP CPE CPT1A CSPG5 CSPP1 CYB5R3 CYP26A1 CYP2J2 CYTIP DAP DDAH1 DDIT4 DDIT4L DES DRG2 DUSP6 ECHDC3 ECRG4 EDN1 EID3 EIF5 ELF5 ELOVL3 EMID1 EML5 ENG EPHA3 EPN3 F11R FAAH FAM20A FBLN2 FBLN5 FBXO31 FGG FICD FKBP14 FLT1 FMN2 FNDC1 G6PC3 GALNT9 GHDC GIPC1 GLRX3 GOT1 GRHL3 GRHPR GSTK1 H2AJ HEATR5B HERPUD1 HEXIM1 HIVEP3 HNRNPDL HPN HSD11B1 HSPB6 HYAL1 IBTK ID1 IFT27 IGFBP3 IGSF8 IL20RB IPO7 JAM2 KAT2A KREMEN1 L3MBTL2 LAPTM4B LARP1B LDHAL6B LDHB LDLR LDLRAD4 LEFTY1 LENG8 LMCD1 LMF2 LOXL2 LPCAT2 LRRCC1 LSS MALL MAP2K6 MAP3K1 MAPRE2 MCTS1 MEST MET METRN MLEC MMP12 MMP13 MNDA MOB3A MPV17L2 MRPL10 MUC1 MVD MYBPC3 MYH10 NAT9 NBEA NCALD NCS1 NDP NDRG2 NDRG3 NECTIN4 NFAT5 NFKBIE NIBAN1 NID2 NIPSNAP1 NPLOC4 NRG1 NT5DC2 NUDT1 NXF3 OAT OGFR OLFML2B OXNAD1 PCDHB14 PDCD10 PDE9A PEX1 PEX19 PFKM PGAP1 PHLDA2 PIEZO1 PIP4K2B PLEKHA6 PLIN3 PLK2 PLOD1 PLVAP PNISR POLD2 POLDIP2 PPM1F PRAF2 PRNP PSIP1 PTN PTPN18 QSER1 RAMP3 RANGRF RB1 RDH11 RDX RGCC RGS22 RNASEL RND3 RNF146 RNF187 RPA1 RPL22L1 RPS27A SCARB2 SEL1L SEMA3A SGSM1 SLC19A1 SLC22A23 SLC25A35 SLC28A3 SLC35G2 SLC38A1 SLC6A2 SNAP47 SNAPC3 SNRPE SNTB1 SOX18 SOX8 SPARCL1 SPNS1 SPRR1A SPRR1B SPRYD3 SRP9 SSBP1 SSBP2 ST3GAL5 ST6GALNAC4 ST8SIA1 STARD13 STRADA SYNE2 TAF1D TFAP2B TFPI2 THOC2 THPO THSD4 TLCD1 TM7SF2 TMED9 TMEM101 TMEM117 TMEM204 TMEM255A TNF TOX3 TRA2A TRAM1L1 TRDN TRIM7 TRPM6 TSPAN12 TSPAN3 TTC14 TTPA TUBG1 TUBG2 UAP1L1 UCK2 USF1 USP5 VAV1 VNN1 VPS25 XKRX XPNPEP1 ZDHHC23 ZFC3H1 ZNF292 ZNF440 ZNF532

Column: pone.0021242.s007.xls-GSEA_Dataset_G3_vs_G1_overlap-Human_Symbol
Genes (92): ABCC9 ABI3BP ACAD11 ACTA2 ADAMTSL2 ANKH ANO5 ASCC3 AVPR1A BCKDHA BTC CAMKK1 CD2AP CDK6 CDKN1C CHRDL2 CKLF COX20 CP CPE CYP26A1 CYTIP DDAH1 DES DRG2 ECRG4 EIF5 ELF5 EMID1 ENG EPHA3 F11R FAAH FBLN2 FBLN5 G6PC3 GHDC GLRX3 HEATR5B HEXIM1 HPN HSPB6 ID1 IFT27 IPO7 JAM2 KAT2A LMCD1 LRRCC1 MCTS1 MMP12 MYH10 NDP NDRG2 NIBAN1 NID2 NRG1 NUDT1 OLFML2B PDCD10 PEX19 PFKM PIEZO1 PLK2 PLVAP PTN QSER1 RAMP3 RANGRF RGCC RNF146 RPL22L1 RPS27A SCARB2 SEL1L SLC25A35 SLC35G2 SNRPE SOX18 SPARCL1 SPRYD3 SSBP1 STARD13 TAF1D TMEM101 TMEM204 TMEM255A TRAM1L1 TRDN UCK2 ZFC3H1 ZNF292
